Source: Rummagene, which extracts columns of genes from supplementary tables. Genes are given as human symbols even where the study used another organism, and not in the table's order.

Genes (16): ALKBH3 ALKBH5 FTO METTL14 METTL16 METTL3 METTL5 VIRMA WTAP YTHDC1 YTHDC2 YTHDF1 YTHDF2 YTHDF3 ZC3H13 ZCCHC4
Column: 13045_2022_Article_1231.nxml--Factors
Caption: Functionally, m6A is divided into “writer” [24, 25], “eraser” [26], and “reader” [27] (Table **1**)  The functions of m6A enzymes in RNA metabolismMETTL3METTL14WTAPVIRMABM15/15BZC3H13ZCCHC4METTL16METTL5FTOALKBH5ALKBH3YTHDC1YTHDC2YTHDF1YTHDF2YTHDF3IGF2BP1/2/3HNRNPA2B1/C/GeIF3

Paper: PMC8812173
